Source: Rummagene, which extracts columns of genes from supplementary tables. Genes are given as human symbols even where the study used another organism, and not in the table's order.

Genes (2490): HYCC2, TWF1, AP3M1, OXTR, SUOX, CPXM1, ZNF667, HMBS, GYPA, SULT1A4, TMEM59, CD302, ZBED8, TBC1D8B, ABHD4, HBG1, POLR2K, ELL2, GPI, ZMYND12, IQCC, MAF, MT1E, CUL9, ZNF587, TRIM69, CCDC22, COL4A2, ZNF600, ZSWIM9, TM9SF3, GTPBP8, RGS1, ZNF519, CPNE7, WBP1, POGLUT1, TMPO, ERBB2, GID4, CD70, ALDOC, CTSL, MAN2B2, ZNF33B, UTP14A, SPC24, PSD3, PLGRKT, RNFT1, TSPY2, SLC11A1, TNFSF4, PTPRA, CCDC121, TCP11L2, SIPA1L1, SLC36A1, ZNF655, ABCD4, CYP20A1, ITK, UPP1, PYGL, MRPL27, ZNF493, CFAP68, SIGIRR, EEF1B2, BEX2, BTN2A1, MBLAC2, BRCA1, HECTD4, TRIM14, SRRM1, STING1, WDR74, B3GNT8, EXT2, LTV1, PDK4, METTL2A, ACYP2, ASPSCR1, ZMYM6, P4HTM, MXRA7, SAXO6, PQBP1, MTERF3, PXYLP1, N4BP2, FAM177A1, SLC46A3, PILRA, ARHGAP11B, ZC3H11A, MAP3K3, DHDDS, DYNLL1, SNX22, METTL25B, NPHP3, TSPO, ABCG1, LIPA, POLA1, PCNX4, DLG3, TENT5A, TRD, SULT2B1, CROCC, DNAJC21, COMTD1, CLSPN, EAF1, ZMAT5, PTTG2, SFXN4, MON1A, ZFYVE1, CLCN2, VWCE, CLIC2, TLR9, LRRC41, BBS9, KLHL27, CPVL, RPS6KA3, CAPN2, HUS1B, GRK5, TSPAN32, LYRM7, RGPD2, LRRC59, SETX, TIPE1, SHMT1, OSBP2, FKBP7, SCRN3, C1orf56, RAB31, CAMTA2, SS18L1, NAPEPLD, GOLGA7, ARMC2, CREBZF, FCF1, CD3D, RPL9, SNAPC1, RASSF1, RPS7, ISCA2, YOD1, GJC1, SYCP3, ICA1, MRPL49, RAB3IL1, CD79B, ZFYVE9, MTA1, CLCN6, NELFA, KRTAP10-2, BLMH, PLEKHA2, SRSF11, TOMM40L, KCNH6, STBD1, HOMER2, IFTAP, CCT7, UBA2, SLC22A17, SLC30A6, ABCA9, ACRBP, CCDC69, ZNF177, SH3GLB1, MRPL43, CTSV, TCF4, EXOC6B, PTPN2, CCDC9, TMEM79, RHBDD3, NCKAP1L, ASIC3, UAP1, PRRT3, JAKMIP2, KCNK6, RNF128, CDK5RAP1, TMEM167B, TAF15, EXOSC1, GSG1L, KIAA0513, WTIP, PAF1, HLA-DQA1, PDE4A, LDAH, BMP8B, PLEKHO1, SLC25A16, DDX51, GSDMB, GOLT1B, DCTD, BTBD9, NFS1, PSMG2, SMARCE1, ZBTB44, TAF6, MMADHC, ZMYM3, LSMEM1, DCAF15, NANS, CEP290, ZNF397, SCIMP, CCNDBP1, SLC3A2, CENPU, HNRNPA3, HELB, EBAG9, ANAPC11, TFB1M, FOXK1, QKI, FZR1, MCHR2, ZNF629, COX6B1, ABCC2, PRR16, TUBB2A, TP53I13, NAT14, ORC4, RBM41, RALGAPA1, ATAD3A, CCDC125, ISCU, OMA1, LSP1, CAPZB, THBS1, GPR160, BRWD1, NCK1, SLC35A1, KCTD15, CLK3, ENO3, CREBRF, PPP3CA, CCDC146, GDAP2, PSMD13, CABLES1, ZFP91, TRMT1L, KCTD17, METTL23, PIGU, NLRC3, PFN1, ABCA12, AGPAT2, ZZEF1, BAGE, RNF126, TMEM178A, TCERG1, LAMB2, AAK1, SRP14, TNFSF10, CCDC88A, FLNA, H2AC6, ABL1, SEC11C, FAM170B, CD8A, HEY2, SLBP, DBP, PLEKHN1, TMEM267, PCMTD2, IMMT, CREB5, RPLP2, ZNF646, FBP1, PHYH, POLR2H, DDX11, RAPSN, ANKRD44, NMNAT3, USE1, PHF14, STRN4, AP5M1, TRAPPC2L, HBG2, DCK, AR, LRRC37A3, PSMC5, YBX1, CSNK2A2, SMAP2, TOP1, LMBRD2, C19orf25, GGA3, FOXO3, ZNF135, UBE2H, SMC4, TBC1D9B, SCARF1, INO80, ARPP21, PNISR, CEP76, LIMS2, ZNF274, FABP7, MED11, RIPPLY3, KCMF1, LRRC45, KLF11, FAM153A, TANC1, ZNF234, HAAO, PHC3, U2AF1, FARP2, RAD1, PABPC1, H3-3A, HOXD13, CIB2, SRGN, TRADD, CALHM2, BID, ST13, RAB37, CRISPLD1, UVSSA, LMAN2, VTI1B, NDUFS7, FILIP1L, HCCS, FUT6, CTU1, GCOM1, CDK4, TDRD9, BABAM1, B9D2, TRPC4, COPS5, PLEKHG1, COX20, COL6A2, LYZ, SEC24B, WASHC2A, ZNF404, SNRNP200, ADGRG1, MSTO1, EID2B, C12orf76, TCAF1, DRC7, GGCT, HPS1, KCNIP3, RBM4, SDHC, ACAP3, CSNK1G2, ALKBH3, PCBP4, EPSTI1, AS3MT, PTRHD1, HLA-DPB1, ZNF331, PTGER1, DDX27, RCOR2, SPIN2B, CCDC171, URGCP, RAP1A, EPB42, GSKIP, FAM114A2, ZNF671, CD68, DYRK1B, RBM33, PEBP1, DPP3, TSPAN14, ZNF326, SFI1, KIAA1549, VAV2, TPM1, TOR1AIP2, RAB44, KLC4, FLAD1, SNCA, DAP, NCAPH2, PXDC1, CCL3, PPP1R12C, ZNF592, SEL1L, NTSR1, CDIPT, ARL4A, LSM12, AP4M1, ZC2HC1A, GIT1, DMAC1, EIPR1, CYTH4, INSM1, TAX1BP1, SLC9B1, BPTF, CLIP3, ZNF160, RPGR, SPTLC1, SRFBP1, TRIOBP, SKP2, TMEM217, HAUS8, ATXN3, SP110, PVR, STEAP3, PLSCR4, HYPK, MMP14, ARMCX2, PACSIN3, QSOX1, PSEN1, PIGM, LRRC37B, CDKN2C, ZBTB40, INIP, MINDY2, NHP2, TAF3, EXOSC9, TIMM8B, YRDC, CAPN3, RPS19, ARMC10, ZNF641, TTLL11, DHX38, KIAA0408, ZNF483, YIF1B, SON, SERTAD3, RRN3, ARSA, HPS3, TDP1, MYO5B, RCC1, HSDL1, BABAM2, TMEM192, FKBP2, EIF2S1, ARC, TBC1D20, KCTD6, CDK5R1, MRPL30, RSRC2, SLC25A11, ARRDC1, HLA-DRB3, FLI1, MRPS33, HYDIN, P2RY14, KCTD7, CCNO, CDK11B, CNPY3, IL10, LYG1, NUCLEOLIN, AXIN2, RAB29, NSA2, SLC39A6, ME2, CD14, FOXP1, UBE4B, CLMN, GNLY, PYCARD, FANCC, CPQ, EHHADH, N4BP3, HNRNPL, PRKAG2, PSORS1C1, PXDN, PSENEN, PHAF1, CD200, MPHOSPH8, FCER1A, ZFYVE26, PTK2B, RBL2, SLC67A1, RANBP1, USB1, SMARCB1, TMEM106A, DYNC2H1, ZNF594, RECK, TSC22D1, IRX1, MAP2K3, HECTD2, HSD11B1L, SREK1, CDK18, TNNT2, ZNF33A, ADRA2A, HDDC3, ZNF211, AGBL5, SYNJ1, SAP18, CNIH1, RPL7L1, TMBIM4, DDX19B, CEBPD, STYXL1, ABHD17A, PRDM2, TXN, ARHGEF1, RAPGEF1, NLRP12, KLRD1, RASD2, TMEM116, LGALS4, NOMO1, BAK1, SERAC1, HBA2, MCF2L2, PAGR1, PURA, PAFAH2, RFX3, CHKA, SLC25A51, RPS15, GRAMD2B, MTFMT, FCRL2, OR2B3, NUCKS1, PFDN6, CDH9, NDUFAF7, TRIM11, DCX, CDHR2, CSF2RA, PIGX, AZU1, RGS10, BCKDHB, ATP23, CA2, ZNF222, TUBA1A, MLLT6, RFX4, RTL5, HMGXB4, BNIP5, H3-4, GH2, ATG5, RIMKLB, ZBTB16, ITGA10, ORC5, POFUT2, IL1RN, ASGR1, SCRIB, ABHD12, FAM178B, AP2A1, CEACAM1, THRAP3, PCED1B, OTUD4, SMTN, NAPG, ILF3, TMEM131, SIRT5, CUX1, CD7, CDK20, NPL, BIRC3, ZNF133, IKZF2, PA2G4, CYB5R5, GSTO1, AMY1A, USP9Y, RUSC2, VAT1L, PLD1, AEN, KBTBD3, ZMAT1, CSRP2, SWT1, ADA2, PLA2G2D, FTL, ZKSCAN2, NFATC2IP, AAMP, ADIPOR2, TUBGCP5, THOC3, TSLIG3A, DAD1, ZNF22, HNRNPU, DCHS1, TNFRSF25, DPP7, ZNF471, ZNF512, DEFA3, DHX8, DHX33, FANCD2, LAMP2, TFAP4, DUSP8, NDUFB10, AKAP12, SHCBP1, RPP30, KHDRBS3, RPL32, TMEM243, WDR5B, LILRB3, FMO4, TNRC6A, AFTPH, PIDD1, CELSR1, LAIR2, IFIT3, HNRNPAB, INSR, NUFIP2, TKT, IFIT2, PABIR2, SWSAP1, ZKSCAN7, MCM4, UQCR10, LRP5, ECM1, TRAF3IP3, YY1, TCEA2, CD3E, SREBF2, HSPB2, CTPS2, PSMA3, MED8, FANCI, ISY1, PHKG2, RPL7A, SUPT20H, DAPP1, YPEL2, S1PR5, HBM, TP53AIP1, EXOSC10, AGAP9, NRP2, TMEM216, SMARCC2, PAFAH1B1, RFNG, NOP16, SLC44A1, VEGFA, MRNIP, BNIP3L, RSRP1, MRPS21, TSR3, GSR, MRPS16, UBE2R2, ZNF706, RPL37, PATJ, P2RX5, TSPAN31, MFF, NRBF2, YJU2, THG1L, SERF1B, UVRAG, ICAM4, HSPA6, ADGRG5, SGCB, FGL2, STAR, AGAP4, RPL29, BAZ2B, NUDT16, FOSL2, SUMO2, CFAP44, NIPA2, SNAPIN, PPAN, STRIP2, ACOT1, CTU2, UBE2L6, ATP7B, RPAP2, OR5K4, MSANTD3, ZNF140, PARD6A, MRM2, ZNF768, GALNT4, SAMD1, HERPUD2, FAM24B, TCOF1, RESF1, TSR1, CHERP, NAIF1, AMACR, TRAPPC6B, CBR3, SMG8, ATP5IF1, BLTP1, CRX, HMHB1, RNF146, MYO9A, SLC43A3, GMPR2, ZSWIM6, HDHD2, GFM2, ANXA11, FBXO32, ZNF626, UFL1, RPL24, ALDH8A1, VPS50, MACROH2A1, CYP2R1, NOTCH2, SPACDR, ASNSD1, SYNCRIP, ATP6V1E2, SVIL, ELANE, RAB4B, NELL2, QRICH1, NDUFA10, RSL1D1, NPM3, HDAC7, F12, MINDY1, BBS12, ATP6V0B, P3H4, RBP5, JAML, CD55, YIPF1, PDP2, UBE2J2, NBEAL2, SMURF1, GRAP, CITED2, UHMK1, CTSB, PADI4, MRPL16, SLC50A1, CDK6, LACTB, SH3GL1, GPX4, MRPL19, IP6K1, ZNF460, FGFBP2, PIK3R3, UBE2F, TMEM150A, BACH1, BCL7B, TRIM52, ALOX5, CRIP1, MAP7, CCS, ERP29, CCDC90B, NEDD9, COMMD3, CHAF1B, RAB7A, FAM167A, FLVCR1, BFSP2, MOSPD1, TP53I3, AMPD3, CLTCL1, GNPDA2, RAB28, CACTIN, TENT4A, UFC1, MBD3, PDE6B, ADGRE2, SLC25A10, UPB1, DCLRE1C, ZKSCAN8, SLC44A3, ASF1B, FKBP14, ALDH4A1, ATP5MC2, RAB26, PRP4K, SLC29A2, PELI3, CCR2, SAMD7, TIGD7, ARHGAP22, ACTN2, GPN1, GNAI1, UPF3B, RPS3A, ENTPD1, FBXW9, TIA1, GET1, ZFP64, GMPPB, PDCD6IP, RRP36, TPD52, CZIB, NACA2, RPL10, ASB3, H2AJ, YWHAB, NAA35, UTRN, ANKRD37, SNIP1, NUAK2, BKGD, MRPL33, EVC, HMOX1, YWHAG, MYCBP, TMEM273, CYFIP1, MBOAT2, ZNF263, PRIMPOL, H2BC12, USP32, ZNF430, ZNF473, PPP2R3A, ZNF384, SLC16A12, TSC22D2, TRIM49, UBL5, RPL3, STX6, PRKAA1, DICER1, IL32, RTCA, SRPK2, TMEM200A, ZNF146, PRF1, SRI, ELMO1, ELN, RBM48, TMEM44, NSRP1, MTR, ZNF398, CFAP74, MEF2B, COMMD10, GLUD2, CRYZL1, MICA, ABI2, RNF125, IGFBP1, KEL, PDGFB, MOCS2, CRNN, METTL17, SNRPB2, RAPGEF4, DTD1, ANKRD13C, PYROXD2, PIP4P1, GYPB, HNRNPH1, LRRC28, ATP6V0E1, MYOM1, FAM9B, NACC1, CRCP, MRPS7, DMAP1, RAB13, STXBP1, HNRNPA1L2, CHTF18, TBC1D22B, PLEKHA3, GCN1, HBQ1, ERGIC1, INSIG2, TGFBR3, ATG10, NUTF2, AHCYL2, IL17RC, EPB41L4B, LARP7, PLD3, CYREN, CLEC18A, MRPL55, LCP2, EIF3M, STRADB, USP26, SIDT1, DOT1L, FCGBP, LGALS2, OGG1, MAGEH1, NAGLU, DNASE1L2, ACKR3, SMIM11, WDR54, CSF3R, CSRNP2, ARNT, DBNDD2, CABLES2, PIGP, SRP72, ZNF577, ZNF831, NEK3, RRP7A, SNX19, ARFGAP1, LYPD5, ATP5PF, ESPL1, EVI5, JADE1, DNAJC19, OSTM1, COL24A1, ABITRAM, ACSL4, STK11, SLC14A1, CTDSP1, ZNF285, ITM2A, KIAA2012, FBXO25, ATF4, NAPA, SKAP2, ZNF597, SLC68A1, RPL26L1, ZBED3, TARS3, ZNF616, ARMC5, COX7C, CYLC2, ZNF3, CELSR3, CYP2D6, CBL, CGGBP1, PSMD2, ST7L, PREP, GNAS, ZSCAN2, CCL5, FSTL3, S100A8, MBD1, PLAAT4, KCNH2, PDE1A, RBM44, ZFAND1, TCF19, ABAT, MKRN2, CTDP1, SMYD4, PWP2, TRIM16, AK2, ZNF320, S100A13, MED1, THOP1, SFSWAP, NME1, LST1, PSPC1, AGPS, PES1, TOM1L2, NRBP2, PLPBP, MRPS31, PNMA3, GSTCD, CACYBP, IFT54, VARS1, CCNA1, ATP6V1G2, ADD1, E2F5, SFPQ, WWP1, ARID5A, GOSR1, RIDA, CTSW, HLA-A, OPRM1, PDHA1, MSANTD2, MIEN1, SYNE1, FCGR2A, LCK, MRPS12, GPR137B, GMPPA, FXYD2, CTSZ, PER3, ATRN, TRIM9, TNNT1, RAB32, SAMSN1, PRRG4, LPIN2, CIAO2A, RHAG, SMAP1, SCD5, MMP11, WDR90, RNASE6, PLAC8, SUCNR1, ZNF513, JDP2, DENR, TCEAL1, BCDIN3D, ALAS2, ZNHIT2, TAP2, TRIM44, ARHGEF12, ASB13, ZFP57, SCFD2, CRELD1, AMBP, GSTT1, PSRC1, ATXN2L, MUSK, SLC30A5, TMEM107, KLRG1, SLC31A2, GEMIN8, PIGV, GRK3, ALPP, BTF3, GOLGB1, LIPC, SLC2A11, TMEM101, RAD51, HADHB, CFD, COX10, HSCB, RASGRP1, SLC9D1, NIPAL3, CD300A, FAM133B, BLOC1S1, TMED1, GPAT4, GTPBP1, USF2, STAT2, SELENOS, COL6A5, MTX3, IGF1R, FRYL, HERC4, IFI27, ETFRF1, KCTD2, FIP1L1, ZSCAN9, ATN1, RPLP1, UBA5, ASL, MPST, PBRM1, BCL2L13, DCLK1, CEBPA, CD44, ANKH, GSDME, ZNF589, TOPBP1, FYRD1, TRAPPC11, IQSEC3, SNF8, HAUS2, SAP30L, UBE2D2, STYX, TGFBR2, DBT, GARRE1, GATD3, IFNAR1, MAPKAPK2, RPL6, NOG, SBDS, VAV1, ASB9, PRPF40A, RHOF, WDR27, APP, CXCL8, LAPTM4B, MAD2L1BP, DPY30, SLC35F6, RNASE2, PURB, RPL35, LETMD1, PARN, RPL12, PDCD7, DCUN1D4, PAX9, PROCA1, HNRNPA1, SLC2A3, HERC2, SAMD3, ARL16, FPR1, SLC25A33, EIF2AK4, TMEM204, COX15, RNF7, NCF4, PPTC7, EWSR1, KLHDC1, MGAT2, PDE4B, FLCN, FECH, ZNF182, TOMM7, RPL35A, MSH3, IDH2, POU2F1, SYMPK, ZNF230, SPOPL, ITGA6, PON2, EXD2, CHML, SLC35E1, RPL17, TMEM63B, SOX4, DRAM2, SERPINA1, SREBF1, HIBCH, TMEM106C, MBD2, GCHFR, TRIM23, FXYD1, GCLM, EPB41, JHY, COPRS, QTRT2, FAM131B, CPSF4, DPY19L4, FOXK2, DDX19A, MBNL3, RAD54L, C2orf68, TRAPPC12, ADAM17, SYN2, DENND2D, CCL3L3, TAMM41, VHL, PRXL2A, MCMDC2, APOC1, EXO5, HCFC1R1, POLDIP3, GLB1, PEX13, RIN1, GLT8D1, TGM5, ZNF557, FCHSD2, APPL1, TRIM28, AKAP9, SEMA4D, DDX49, C16orf54, TSPAN33, CTBP1, ARMCX3, RBM3, NOP56, INSIG1, LTN1, MAPKAP1, RPS29, HOXB2, ZFAND6, EIF4H, PCLAF, KIF6, NEO1, LY86, RFC1, SCD, PTPN18, ATXN10, NUDT9, CDKN1B, MBNL1, C1QB, ERCC1, ITGB2, MXD1, NFKBIB, FDXACB1, KLHL23, NEK7, DNPEP, RALGPS2, PDSS2, ESRRA, EXOC4, CCL28, SERINC3, GTF2A1, GH1, GUCA1B, TRPV2, STMN2, DIDO1, CCSER2, UBE3B, PRXL2C, KCNN4, ZNF426, LY96, AKAP5, ARHGAP11A, HOOK1, ARHGEF18, FHL1, RARS2, CDH1, ZFP42, BOLA2, MAL, ZNF18, LILRB1, BTN3A2, PLXNC1, NCKIPSD, RPS24, PILRB, PALM, ASPRV1, RPL36AL, VIPAS39, CCT6B, MDGA1, VWA5A, GYPE, BLOC1S6, OXCT2, PPP2R1B, PLS3, LRRK1, PPIP5K1, DAPK3, TLE6, SATB1, DPH5, SPRY2, ITPR1, MRPL11, GTF2I, GZMK, TRPM2, REPS2, SYPL1, PPP1R13L, ARSK, TMEM260, RYK, TRMT2A, CCNT2, PREPL, SPOCK2, SLC19A1, AFG2A, FAM184A, DOHH, BCL11A, ANKAR, TMEM39A, MAVS, BCAS3, ARPP19, CELF6, TMEM50B, RIC8B, ECE2, C19orf73, PATE2, THNSL1, BNIP3, TSG101, SLC38A5, SLC16A3, STK31, CHAC1, TXNRD2, TNFSF14, ZNF280B, SCRN1, ARL6IP4, CD247, LIAS, GCNA, MEP1B, CCDC28B, C6orf136, ZNF470, UBE2V1, ZNF593, CELSR2, TNFSF13, NQO2, NRBP1, QPCT, FCRL5, AFF2, GNG10, FBXO3, RPL34, SF3B4, PSMC3, PLEKHB2, TARP, WSB2, UQCRC1, CLDN7, CCDC32, PHF3, MEX3D, OXNAD1, ZNF7, ANG, ENPP4, GTF3C2, ARHGEF7, HOPX, DUSP6, EPHX3, MYADM, UBE2W, CTSE, TAOK1, RAP2A, GRTP1, CASP6, CDC16, ZNF573, VIPR1, BLZF1, OGDH, MYO7B, SELENOH, GALM, MRPL57, GNG7, STOX1, FGR, SLC35H1, TMEM156, MIS18A, S100A9, ARHGDIA, PLCG1, RPS17, RNASEH2B, CRIPT, MRPS18B, PCDHB9, LY9, EPCAM, IFT38, MFSD12, GBP1, PRKDC, C22orf23, PUM2, THBS3, ZBTB49, PCYOX1, ATP5ME, IL17RD, RNH1, RPL15, RCHY1, CIMIP4, ALYREF, PPP1R11, TCFL5, VRK1, PPM1K, GPR119, PIN4, HRH1, AHSP, SARS2, GPATCH2L, MYLIP, JOSD1, S1PR1, ZNF652, GRAMD4, TUBGCP4, MYO5A, SYAP1, ZC3H8, TMEM220, TCP1, RDH11, RNF185, DRD3, FUT4, SSTR2, DCLK3, COMMD1, GDPD1, PSMA1, TARDBP, EEF1A1, MS4A6A, TTC16, SLC7A8, AIRE, PHF23, ZNF630, POLH, FBXO10, PARVB, KIAA0040, DUSP14, PRKAR1A, TM2D2, FAHD1, ARHGAP15, AMMECR1, SH3KBP1, LRRC46, AKR1C3, ADARB1, EID1, HTR1E, P2RY10, CD36, PKN1, DIP2B, IQCK, HSPA1L, CDC42EP2, PKIG, SP3, SRRD, ETV6, PTGR1, HINFP, MITF, PRDM8, EIF2S3, CCDC85B, ZNF415, SERPINI1, PRDM11, GSTM2, THYN1, SLC40A1, SLC13A3, ZNF717, SGTA, IL18, LSM6, CCNG2, SLC7A7, SNW1, SEPHS2, HS3ST3B1, SQLE, H4C8, TFCP2, GPKOW, EFHB, CAPRIN2, MED23, HLA-DRB1, EIF4G1, CX3CR1, PTGS1, FEM1A, LAPTM4A, CERS2, MCF2, HELZ2, SPPL2B, ARHGAP10, SDCCAG8, BEX4, NUBPL, NDUFB5, ELOVL6, CUZD1, RNPS1, CFAP20, TBC1D32, DSCC1, HMGB1, ANGPT2, HDAC4, NFIC, CUL1, QNG1, WNT2B, PTMA, LILRA5, SLC4A5, ARHGAP44, ANKRA2, SERTM1, BRAT1, RPL22, ATXN1, IRF4, ZNF329, SERINC2, KLF15, TF, RBM12, LMOD3, NLRP8, SLC25A44, THUMPD2, SLC25A3, INSC, FCN1, FBXW7, SF1, ZNF549, LSM14B, OSTC, CHD6, OARD1, RNF103, SGK1, SQSTM1, AASDHPPT, ATP1B3, FAM135A, IFT81, IL6ST, DNAJA4, FAM13A, REEP6, TOP6BL, TOX4, ABRACL, IFNG, HSD17B1, TEX29, H3C10, COX14, LEPR, TRIP4, MARK2, THOC2, NUP210, JUP, PFKFB4, KIAA0319L, ANO9, KLHL28, TSC1, JPT1, SOX8, SHPK, NAA38, PKMYT1, NTN3, TNC, B4GALT4, RAB24, WFDC10B, PLBD1, PRPF19, AXIN1, FAM163A, BORCS5, UBN2, GP6, GPALPP1, IFITM1, PUS10, HSD17B11, HEBP2, SULT1A1, CTF1, COQ9, ZNF169, PELP1, MED7, ATG4A, EIF3A, TAOK2, FREM2, PTGES3, IRGM, FAM219B, LTAP1, MB21D2, ZNF526, TUBGCP6, WDR17, FDPS, BCL2A1, ZSCAN21, KLHDC8B, PPP2CA, CEP162, SLC44A4, PLP2, OSBPL8, CFAP210, RECQL4, GALNT14, XPO4, KIAA1671, METTL1, NECAP2, PARP14, PHLPP2, ANKRD13B, PRKAG1, CFAP418, ARMCX4, UBQLN4, NOTCH4, CBX8, PLIN5, PAPOLG, GARIN4, ABHD14B, SLC35B3, ARF1, NOL10, GSTM1, CLN8, TEX30, DHX32, FADS3, ZNF277, CES2, HK3, KLF9, EPM2AIP1, NCAPH, SNTB1, PIP4K2A, UBTF, SIRPA, YBX3, BMPR1B, CALD1, KCNJ14, SLC30A4, RPL13, FAM50B, USF1, BRINP2, FCER1G, TRAT1, SYF2, PNPLA3, TGFB3, GFUS, SKA3, TUBA3D, TATDN2, TRIR, EXOG, MECR, DAZAP1, ESS2, ISG20, TPST2, RSU1, TMLHE, RILP, LNPK, CAPG, NAA50, MARF1, PTCD2, SLC15A4, TOMM22, SNRPN, CCL14, CHMP5, CTBS, BCLAF1, ECH1, DTWD1, MAGEA11, CLDN20, NAPSA, NSMCE3, CCDC57, SLX4, TMEM38B, WWC3, RUSF1, ACSL3, IBA57, SPOP, RAB5A, RNF166, NPC2, HES4, CIC, PRR3, ARMH3, TASL, FAM20C, GTF3A, IRAK1BP1, LGTN, RAX2, SLC43A2, PTGR2, CENPC, AIFM2, FTSJ3, FHIP1B, DFFA, ASF1A, DHTKD1, PKLR, MRPS18C, PTP4A2, ZNF586, PPP6R1, METTL26, GLUL, TMEM80, ANXA5, ARMC7, TTC14, GMFG, LPAR6, EGFL7, HPR, ELOC, CFAP251, RHOBTB3, OAS2, RBBP7, PNMT, CRBN, KLRB1, CSGALNACT2, WNT10A, MAGED2, PRR4, ICE2, GNB2, ZNF154, RANBP9, UBC, HILPDA, TPM2, PLA2G10, USH1G, BANP, PIWIL4, H2AX, RIOX1, TRAIP, MNDA, REXO1, SPI1, CLIC4, TMEM236, BRD10, ZBBX, SETDB2, HARBI1, RPS15A, PRAM1, UAP1L1, ASB8, TAF12, PRTN3, SFT2D1, TFIP11, SEC11A, NDRG4, TECTA, MED15, KRT18, ZNF106, TMEM164, FAM120B, SYTL2, S100PBP, SNRPD2, ZER1, MAP3K12, TSGA10, GK5, HEMK2, SRSF1, ING4, PSMB8, IFI44L, TEX261, NAA60, GPRIN1, NELFCD, CCT3, ZNF174, TRIM10, ERV3-1, FRS2, ZNF699, TGFBI, HM13, NKIRAS2, ZDHHC6, MTHFSD, RFESD, POFUT1, C11orf71, OSR2, ANGPTL4, PARP3, AP4S1, QSER1, SLC12A2, COL9A3, GPR149, EPS8, DDB2, DUT, WDR20, TMEM126A, BCL6B, GZMH, UBAP2, SDHAF3, KAT5, ZNHIT3, SLA, VWC2, ZNF35, BCL11B, IL23A, PDE4DIP, U2AF2, FTH1, CAMK1, AKAP19, XPNPEP3, CDK16, LGALS9, CD58, DPCD, ASIC1, FNBP4, DNAJC11, TMEM165, PTPN6, BIRC2, PRKCZ, ALDH2, ISOC2, KREMEN1, KANK1, HIP1, CAMKK2, AK7, CD72, OPA3, MAP7D3, TMEM70, TACC3, POLD1, LINS1, IMMP2L, OSBPL1A, SAP30BP, ZBED5, CLEC12A, UBE2A, LENG1, GTSF1L, TCTN3, SLC4A1AP, WDR35, PDCD10, KLC1, ACAP2, UNC50, UBE2L3, ALAD, ABCC3, RIMBP3, TUBD1, MGAT5B, FHIP2B, ASNS, PRPF38A, DGKD, PLK3, PI15, STOML1, TRMT10B, TMEM63C, RDH16, HEATR6, KXD1, IDNK, MMP23B, JPH2, FST, ATMIN, NSUN6, PARP9, CCAR2, RER1, L1CAM, VAMP4, PUSL1, ZNF662, SLC35B4, C19orf47, DACH1, BTN2A2, DYM, DPP8, SPAG5, ZNF507, OSBPL2, SLC25A4, EEF1G, PHB2, DUS1L, REPIN1, SMPD1, OCIAD1, STK38, LILRA3, TTC8, WDR86, NEK1, MATK, NOP58, CREB3, FKBP8, PPIE, RUFY3, TPM3, ATP5F1E, SCML4, CCDC186, PPIA, ACVR1B, MORF4L2, RPS4X, ERICH1, CD34, ACOT9, NDUFA12, FMNL3, SLC35D1, GALNT2, TSSK6, DYRK4, ADRM1, MTRES1, MAGOH, CCDC43, CCNH, NEMF, TFAP2A, SLC23A3, ARMCX6, CHRNB1, QTMAN, HIPK2, ARL17A, RNF213, ASCC1, LUC7L2, DENND1A, MANBAL, TMSB4X, ATP1A1, SNAP25, ZMAT3, DDAH2, NLRP3, BUB1B, RAB2A, PALM2AKAP2, TIRAP, HAGHL, PPWD1, ACP5, OXER1, SLC25A20, ZNF467, SERPINE1, RBMS3, PHEX, IRAK3, HEXIM1, FKTN, ATP6V0A1, IL1RAP, COMMD6, KTI12, IDH3A, KDM8, PI16, ATXN7L2, EIF2B5, MEGF9, OPTN, ZC3H7B, GYG1, DCUN1D1, VPS41, FUCA2, GNL3, ARF6, CCNY, RBM11, TXK, CPAP, ALDH6A1, FGA, ILKAP, ZNF660, CFDP1, ZNF511, ZNF786, H4C16, IL16, USP49, KMT2C, MCEE, ANKFY1, BLTP2, EOMES, ADRA2B, LEP, PRELID3B, CNGA3, CXXC5, AUP1, DTWD2, EPGN, CTXN1, COQ5, HACE1, CASP8, COX11, LONP2, CDAN1, PIGF, USP1, TATDN3, LEAP2, AKR1D1, FYB1, CLK1, SYNGR1, TTYH2, TSNAXIP1, HEMK1, EDEM1, MYBBP1A, PATL2, NIPA1, BRI3BP, NCOA7, PLGLB1, DEF8, STAT5B, FAM193A, GGT1, DUSP3, SNRNP35, NPR2, DBR1, AP3S2, HLA-DOA, ZC3H7A, MMS22L, TIMMDC1, TCEAL9, S100Z, VEGFB, PIK3R1, KPNA6, DPH1, PRRT2, TNFRSF6B, SLC45A4, SLC25A13, HECTD1, TBCK, OR2B2, INPP4A, XPO5, ERP44, HIVEP2, SFR1, PPP1R16A, HRAS, GPAM, TXNDC12, MED14, ZNF566, IDH1, CHAF1A, GAPDH, HDAC9, CCDC7, PRKD3, HBD, E2F3, ROCK2, CRK, SFT2D2, CLC, RBM39, SRGAP3, NIBAN2, OGFRL1, TYSND1, CEPT1, NUP42, CD109, PTPRG, POLR1G, PTPN3, ABCC5, RHOC, MDC1, EPC1, APBB2, CLK4, AKIRIN2, RHBDL2, CD2, ST8SIA4, ITPKA, IRF9, CCL4L1, DDX41, ZBTB34, SUPT7L, CASP10, TMEM230, SSBP3, MRPL10, L3HYPDH, FKBP1A, MAFF, ADSS1, SNRPD1, TMED4, PTPRC, STRIP1, HSF1, CUEDC1, SHOC2, ADAMTS19, CCBE1, ZNF527, DHX29, POLR1D, CLDN15, PIKFYVE, RPP25L, SPOCD1, MIF4GD, TPM4, MITD1, HEMGN, PLAA, PWWP2B, WDR4, DCBLD1, NUP62, LONRF1, TAB3, TMEM126B, ZNF777, MADD, PGGT1B, RNASEH2A, OSTF1, CSMD1, CTCFL, ZFYVE16, AIRIM, NME6, GNAI2, HOXD12, SMAD1, OTP, SBNO1, NOP2, NOM1, LAT, FZD1, EZH2, COBLL1, ZNF514, H2BC5, DDX1, CMKLR2, HELQ, EIF1AY, NPIPB3, TM9SF1, TMEM64, APOBEC3F, IL2RB, ZNF69, TMEM185B, PML, OAT, PDE8A, CDC7, CTHRC1, EMC6, COG3, EEA1, AKR7L, IFNGR1, GABARAPL2, CD63, TYROBP, MSH5, RPL10L, ORAI3, WDR62, SELENBP1, CNPY4, BUD13, LAG3, FHL2, RPAIN, IKZF4, SNX30, CSNK1A1, POMC, PITPNA, DMC1, MOSPD2, GPS1, ZNF100, MCM8, HBB, HOXC11, SEMG1, URB2, PRR15L, PMEL, CLEC4A, PIK3C3, ELAC1, HEXD, ZNF517, ATPSCKMT
Column: 12864_2013_6106_MOESM4_ESM.xlsx-IlluminaExp-DEGenes_txt-Unnamed_9
Caption: model with empirical Bayes estimation on the genome-scale gene expression microarray results. We found 3**4**  Additional file 4: Table S3: Differentially expressed probes between primary and xenograft tumours. (XLSX 1015 KB)

Paper: PMC4057609 (part 2 of 4)
